Gene lists read by software from the paper's tables and supplementary files (Rummagene). Names were converted to human gene symbols, whatever the organism studied; row order is not kept.

Genes (6): PRTN3 UBN1 F2 MCAT POMT1 QPCT
Column: sensors-21-03862.nxml--Inspection_Strategy
Caption: the industry. These different methods have their own merits and limitations as described in **Table 3**  Comparison of various technologies [3,4,112,113]MFLECUTECPTMBNRTAEPTMTVT

Paper: PMC8199892
